Source: Rummagene, which extracts columns of genes from supplementary tables. Genes are given as human symbols even where the study used another organism, and not in the table's order.

Genes (17): CTNNA1, AKT1, LTF, RNASE3, SELP, RBP4, ANXA5, ESR1, CCL5, PLA2G2A, PPIA, DPP4, EGFR, CTSK, IL2, CMA1, PTPN1
Column: ijms-25-09930.nxml-Table_2-Gene_Name

Paper: PMC11431997
